Source: Rummagene, which extracts columns of genes from supplementary tables. Genes are given as human symbols even where the study used another organism, and not in the table's order.

Genes (142): ABLIM1 ACSL1 ANKRD36 ANO10 ARG1 ARHGEF11 ARL11 B4GALNT4 BCORL1 BLOC1S1 BMX C5AR2 CA4 CACNA1I CBX8 CCNJL CD2 CD55 CD6 CD83 CLEC1A CLEC2D CLEC5A CORO1C CRIP2 CYP1B1 DLG4 DNAAF11 DNAJC3 DNAJC30 DOCK8 DOK3 DYSF ECHDC2 EPOR ERF EVL EXTL3 F13A1 F2RL1 F5 FLI1 FOLR3 FOSB FUT7 GK5 HECW2 HHEX HPSE HSPA1A HSPA1B IDO1 IQGAP1 ITK ITM2A KCNJ15 KCTD21 KLHL2 LAMA5 LPAR2 LRFN1 LSMEM1 MAFG MANSC1 MCEMP1 MGAM MMP9 MSL1 MTARC1 NDST1 NECAB2 NFIB NLRC4 NMI NQO2 NRBF2 NTNG2 OSCAR P2RX5 PAPSS2 PARP15 PEAK3 PELO PGLYRP1 PHLPP1 PIK3IP1 PINK1 PKN2 PLPPR2 PLXDC2 PPP1R10 PPP1R12A PPP1R3D PPP3CC PYGL RAB36 RBM47 RBP7 RFX2 RGS2 RHOB RILPL1 RNF24 RUBCNL S100A12 SBNO2 SH3BP5L SHKBP1 SIPA1L2 SLA SLAMF6 SLC11A1 SLC22A4 SLC24A4 SLC25A44 SLC26A8 SLC36A1 SLC37A3 SLC49A4 SMARCD3 SMN1 ST3GAL4 STAB1 STMN3 SULF2 SULT1B1 TACC3 TGM3 TLR1 TMCC3 TMEM33 TMEM88 TPST1 UBXN2B VCAN VHL WLS ZMYND11 ZNF217 ZNF683 ZNF697 ZNF792
Column: 12918_2019_698_MOESM1_ESM.xlsx-Supplementary_Table_1_176_DEGs-Unnamed_0
Caption: performed differential expression analysis by carrying out pair-wise comparison analysis between the 0W and **1**  Additional Table 1. 176 differential expressed genes (DEGs) between baseline and 12-week after treatment with adjusted p-value <0.05 and 1.55-Fold Change by using paired t-test. (XLSX 20 kb)

Paper: PMC6449888
